Paper: PMC8459966
Source: Rummagene, which extracts columns of genes from supplementary tables. Genes are given as human symbols even where the study used another organism, and not in the table's order.

Column: pone.0257515.s001.xlsx-Stone_matrix_preferring_protein-Abbr
Caption: ubiquitin, a total of 52 MPPs are enumerated with their amino acid compositions in **S1 Table**  Stone matrix phase preferring protein list.The list of the top 60 most highly abundant and highly prevalent proteins found in CaOx stone matrix (from Table 2 in [reference 8]) was reduced by removing 7 proteins, including UROM (uromodulin), EGF (epidermal growth factor), APOD (apolipoprotein D), ALBU (albumin), IGKC (Ig kappa chain C region), IGHG1 (Ig gamma-2 chain C) and IPSP (plasma serine protease inhibitor) that were found at higher relative abundance in urine than in stone matrix. Additionally, ubiquitin was also removed from this list due to an ambiguous definition of this protein in updated protein databases, leaving 52 proteins that were found to be enriched in CaOx stone matrix in [Reference 8]. The abbreviations, accession numbers, and protein names are given for each protein, as well as the number of aspartate (D), glutamate (E), arginine (R), and lysine (K) residues in each protein, listed as both absolute totals and percentages for each amino acid. Total charge and net charge were calculated for each protein as described in the Methods section, and each was listed as both absolute totals and percentages for these 52 proteins. A column containing updated accession numbers for 3 proteins which had changed from the original publication has been added.(XLSX)  Click here for additional data file
Genes (30): VMO1, NPM1, SRSF7, APOA1, HSPB1, PON1, PRG2, ITIH1, GGH, PROZ, THRB, CTSG, LMAN2, HBB, SET, GAS6, HRG, MYH9, APOA4, MASP2, HBD, CFB, RNASE3, SCN2A, APOE, PROS1, TRAP1, SRSF3, HMGB1, SRSF2

Column: pone.0257515.s003.xlsx-Sheet1-Truncated_matrix_preferring_proteins
Caption: cationic ones from the MPP list to generate a truncated MPP table shown in **S3 Table**  Truncated matrix phase preferring protein list.The MPP list in S1 Table was truncated by removing the 15 highly charged proteins (8 anionic ones with charge < - 5% and 7 cationic ones with charge > + 5%), and the truncated list is presented together with the UPP list from S2 Table. Only the protein abbreviations, total charge percentages, and net charge percentages are included in this table.(XLSX)  Click here for additional data file
Genes (23): HMGB1, PON1, PRG2, LMAN2, SCN2A, PROS1, MASP2, GGH, HBB, PROZ, HBD, HRG, ITIH1, VMO1, APOE, TRAP1, MYH9, APOA4, GAS6, APOA1, HSPB1, CFB, THRB
